Paper: PMC6109294 (part 4 of 4)
Gene lists read by software from the paper's tables and supplementary files (Rummagene). Names were converted to human gene symbols, whatever the organism studied; row order is not kept.

Column: 13045_2018_650_MOESM1_ESM.xlsx-ST11_KEGG_genesets-Unnamed_118
Genes (28): ZNF274 CACNA1A ITGA5 IFNAR2 IL2RA CXCL9 ANAPC4 OR6F1 RAB3B PIK3R2 CLDN11 CACNG2 TFRC CCNE2 HTR2B GAA MAPK9 ATP5F1C WNT7B POLR3H UQCRFS1 EPHA2 NDUFS4 PCBP1 SHC1 ITGB4 NDUFC2 LIPE

Column: 13045_2018_650_MOESM1_ESM.xlsx-ST11_KEGG_genesets-Unnamed_119
Genes (26): UQCRC2 IL22RA1 GRIN1 PPIL1 NDUFB7 MKNK2 VASP SH3GL2 MICA IL17RA PLCB3 SMURF2 CDK6 NTRK2 EPHA4 OR2M5 MYH14 FGF23 PSEN1 ACTB ACP5 OPRM1 H2BC9 NDUFS1 POLR2J3 MAPK10

Column: 13045_2018_650_MOESM1_ESM.xlsx-ST11_KEGG_genesets-Unnamed_120
Genes (28): TJP1 POLR1A CDC23 OR8D2 NDUFV1 BAX PLCB4 CACNG3 UQCRC1 PIK3CG WNT3A EIF4E2 IL20RA SMAP1 NAGA WNT8A PIK3R3 ITGB5 SDC3 ORC4 H2BC17 GALR2 GH1 PDGFRB SEMA4G SF3B6 NDUFV2 GRIN2A

Column: 13045_2018_650_MOESM1_ESM.xlsx-ST11_KEGG_genesets-Unnamed_121
Genes (27): MAPK1 ADCY5 LIF RAB11FIP2 ERBB2 NAGLU ARAF MAP2K2 NDUFB6 IL2 PIP4K2B PPP3CB NDUFB8 CCNB2 MKNK2 WNT8B NCR3 SRSF4 SHC4 OR4C16 IRS4 POLR3B CBLB OPRD1 COX7B2 CLDN7 SRC

Column: 13045_2018_650_MOESM1_ESM.xlsx-ST11_KEGG_genesets-Unnamed_122
Genes (27): CASP3 GH2 SRSF3 CXCR5 FES FGFR2 CD244 FGF18 CBL IL6R OPRK1 PTEN CDK7 TRIP10 GUCY1B1 CLDN4 NDUFB3 H2BC14 OR4C11 MECOM WASF2 NDUFS4 ITGB6 NDUFS6 NTRK1 WNT2 ERBB3

Column: 13045_2018_650_MOESM1_ESM.xlsx-ST11_KEGG_genesets-Unnamed_123
Genes (26): REST WNT3 PPP3CB PTPRM NDUFB9 PIK3R3 LIFR NDUFB7 DOCK1 STK4 PPP1R3B MYH7B KDR NOS2 PIK3R1 SNRPD1 H2BC15 GUCA1C CHRNA7 GABRA5 NDUFB1 MAD2L2 BRAF CCL27 PKLR PPP3CA

Column: 13045_2018_650_MOESM1_ESM.xlsx-ST11_KEGG_genesets-Unnamed_124
Genes (26): HCLS1 UQCRB CRLF2 CLDN3 GABRA6 OR1E1 WAS THOC2 STK3 PPP3CA BAX SLC9A1 CDK5 KIT NDUFV1 NEDD4 WNT5A ORC5 NDUFS5 NOS3 GUCY2C ITGB7 PIK3R3 NDUFB2 PIK3R2 IL18R1

Column: 13045_2018_650_MOESM1_ESM.xlsx-ST11_KEGG_genesets-Unnamed_125
Genes (26): OR1E2 ITPR1 PREX1 POLR2J3 ITGA6 IFNK SNRPC RGS3 ITGAV TNFSF4 WNT6 ENTPD4 FGFR4 CACNA1D NDUFB8 PIK3CA MAP2K1 HDAC1 SOCS4 AVPR2 NDUFS2 TRIM32 MAPK8IP1 CDK4 DIAPH3 CALML6

Column: 13045_2018_650_MOESM1_ESM.xlsx-ST11_KEGG_genesets-Unnamed_126
Genes (27): TNFRSF4 AMOTL1 VAV1 GRIN2C PPIE FZR1 RHOA CTNNB1 NTRK3 NDUFS6 CNTN2 PIK3CB NDUFB4 PKM PIK3CA ITGB1 MOS FGFR2 SPRY2 GABRA3 NDUFA10 CD40LG HDAC2 FYN GIT2 OR1D4 COX6A2

Column: 13045_2018_650_MOESM1_ESM.xlsx-ST11_KEGG_genesets-Unnamed_127
Genes (26): WASF1 DNM1 CREB5 ITPR2 CXCR4 FAS IL6ST CCNH GUCY1A1 NDUFS3 PIK3CB FZD3 PPP2CB CX3CR1 NDUFB9 RAP1A CD40 SRSF2 CD40LG OR1D5 AKT3 GABRA4 EPHA6 TRIP12 CLDN14 CACNA1E

Column: 13045_2018_650_MOESM1_ESM.xlsx-ST11_KEGG_genesets-Unnamed_128
Genes (25): FGFR3 MAPT VAV2 CNTNAP1 KIT PPP2CA ITGB3 NTN3 NDUFS5 CCNB3 GRIN2D COX6A1 NDUFAB1 CXCR2 SNRPB CLDN9 SRSF1 CCL3L3 SPRY1 NDUFB5 PIK3CD UBE2F OR1A1 GUK1 AVPR1A

Column: 13045_2018_650_MOESM1_ESM.xlsx-ST11_KEGG_genesets-Unnamed_129
Genes (22): CHRM5 SPP1 GABRA1 NDUFS2 GNG8 PIKFYVE PARK7 PDGFRB IL7 PSEN2 PPP2R2C CD40 H2AC13 LDLRAP1 RAP1B UQCRH ANAPC13 GUCY2F PPP2R1A RB1 OR5F1 SHC2

Column: 13045_2018_650_MOESM1_ESM.xlsx-ST11_KEGG_genesets-Unnamed_130
Genes (23): RET GSK3B AVPR1B ADK FASLG UQCRFS1 CTNNA3 EDA CXCR1 G6PC1 OR5AP2 ITGB4 H3C13 STAM2 CASP3 CACNA1B NDUFB4 COL1A1 GLG1 FBXO2 PPP3CB TBL1X CYC1

Column: 13045_2018_650_MOESM1_ESM.xlsx-ST11_KEGG_genesets-Unnamed_131
Genes (23): CCL28 ITPA NDUFS3 PPP2R1B HERC4 PSEN1 EPB41L2 COL1A2 UQCRC2 FGFR3 GHR FYN SREBF1 ITGB5 CCR5 H2AC18 NOS2 OR10H4 PPP3CA GPR37 CDH15 CXCL14 GABRA2

Column: 13045_2018_650_MOESM1_ESM.xlsx-ST11_KEGG_genesets-Unnamed_132
Genes (23): SLC6A3 IRS1 ROCK2 PRKCZ CLDN14 DOCK1 OR8D1 EPB41L1 TLN2 PRKCD IL1A POLR1C NDUFB5 NDUFA9 CACNA1H PIK3CG CACNA1C UQCRC1 H2AC17 HRH2 PIAS2 IFNL3 WWP2

Column: 13045_2018_650_MOESM1_ESM.xlsx-ST11_KEGG_genesets-Unnamed_133
Genes (23): EDAR NLGN4X OR4C46 SNRPD1 EPB41 LRRK2 SIN3A CACNA1G NKD1 ITGB6 PDGFC PSD3 IFNL1 NOS1 PIK3CG URAD VAV3 UBE2C HCK PTGDR CYC1 NDUFA7 FGFR1

Column: 13045_2018_650_MOESM1_ESM.xlsx-ST11_KEGG_genesets-Unnamed_134
Genes (22): NDUFA8 FZD10 NDUFB3 VCL COX11 H2AC4 PARD3 POLE4 IRS4 FGF14 CDC26 CXCL8 MYLK2 ASAP3 IL24 PIP5K1A PIK3R1 CACNA1I SOCS4 OR4C6 GABBR1 CLDN9

Column: 13045_2018_650_MOESM1_ESM.xlsx-ST11_KEGG_genesets-Unnamed_135
Genes (19): ADRA1D PIK3R1 ITGB7 ATF4 CACNA1F RRM1 SH2D1A RAC2 CNTF UQCR11 FZD5 CLCA2 HSPA6 HERC3 COX15 PIK3CA FGF17 NDUFB1 SHC3

Column: 13045_2018_650_MOESM1_ESM.xlsx-ST11_KEGG_genesets-Unnamed_136
Genes (18): PIK3R2 PIP5K1B FGF16 WASL CNTFR RAB5C DLG4 H2AC6 TAB1 ADRA1B NKD2 BIRC6 CACNA1S NDUFA6 OR4S2 POLR3D VEGFA PIK3CB

Column: 13045_2018_650_MOESM1_ESM.xlsx-ST11_KEGG_genesets-Unnamed_137
Genes (17): NDUFV3 VEGFC TBPL2 RASGRP2 FGF10 TCF7L1 FOS CALML6 PIM1 H2AC16 ERCC8 OR6B2 ADCY4 ITGAV ADRA1A DAB2 RRM2

Column: 13045_2018_650_MOESM1_ESM.xlsx-ST11_KEGG_genesets-Unnamed_138
Genes (16): IFNL2 SMURF2 TNNC1 MAP2K1 ITGB1 MID1 OR5D18 GHR TNFSF13B RUVBL1 H2AC14 ITGB8 NT5C3A CUL2 TAOK2 NDUFB2

Column: 13045_2018_650_MOESM1_ESM.xlsx-ST11_KEGG_genesets-Unnamed_139
Genes (16): PPARD HRAS PDGFC PLCD4 FSHB VEGFB RPS6KA6 ITGAX ADCY4 OR5L1 EP300 PDE8B COX6B2 GRB2 H2BC1 PIK3CD

Column: 13045_2018_650_MOESM1_ESM.xlsx-ST11_KEGG_genesets-Unnamed_140
Genes (16): P2RX2 COX4I2 PPP3CB VEGFA VAV2 PXN LIF LPAR3 OR5D14 FGF11 CHMP3 PPP3R2 ITPR1 CCR3 H2AC15 POLR3GL

Column: 13045_2018_650_MOESM1_ESM.xlsx-ST11_KEGG_genesets-Unnamed_141
Genes (15): VEGFC PAK5 CCR4 GH1 OR8U1 GHRHR NT5E VPS37A ITGB2 IL1B ITPKA CACNG8 NDUFA10 FGF12 TP53

Column: 13045_2018_650_MOESM1_ESM.xlsx-ST11_KEGG_genesets-Unnamed_142
Genes (15): FGF20 OR6C6 PPP5C WNT10A CXCR6 NPR2 EGFR CCND1 GH2 PPP3CA SNCA NDUFAB1 VEGFB PTAFR ADORA2A

Column: 13045_2018_650_MOESM1_ESM.xlsx-ST11_KEGG_genesets-Unnamed_143
Genes (15): FGF13 OR4B1 IFNW1 ITPKB CCR5 MAPT IL2RG PFN4 NDUFA9 PPP3CC GHSR PPP2R5A PDGFA NPR1 CCR9

Column: 13045_2018_650_MOESM1_ESM.xlsx-ST11_KEGG_genesets-Unnamed_144
Genes (15): OR4X2 MLNR PPP2R5E LIFR EGFR PDE10A NDUFB10 NDUFA7 WNT4 BCL2 NGFR GNA12 CACNG6 PRKCZ VPS37B

Column: 13045_2018_650_MOESM1_ESM.xlsx-ST11_KEGG_genesets-Unnamed_145
Genes (15): IL22RA2 OR8D4 PDGFC NDUFS8 LHB PPP2R5D CCR6 PDGFB SMAD3 IL2RB ENTPD6 TSLP ADORA2B NDUFA8 PPP3R1

Column: 13045_2018_650_MOESM1_ESM.xlsx-ST11_KEGG_genesets-Unnamed_146
Genes (15): NDUFC1 OR4X1 CACNG7 PDGFA IL4 ENTPD2 FSHR VCL DNAH3 PDGFRA PPP2R5C CCR7 CBLB ETS1 ITPR1

Column: 13045_2018_650_MOESM1_ESM.xlsx-ST11_KEGG_genesets-Unnamed_147
Genes (15): MAP2K4 IL4R CCR8 ENTPD5 UQCR11 LHCGR ITPR2 SMAD4 CBL ARHGAP5 ACVRL1 PPP2R5B GNA13 NDUFC2 GNAL

Column: 13045_2018_650_MOESM1_ESM.xlsx-ST11_KEGG_genesets-Unnamed_148
Genes (15): HTR4 PDGFB OR6C65 NDUFS1 SMAD2 NDUFA6 GH1 ATF2 ENTPD3 GRB2 BCAR1 PSD CHRM1 SPRY3 FZD2

Column: 13045_2018_650_MOESM1_ESM.xlsx-ST11_KEGG_genesets-Unnamed_149
Genes (15): NEDD4 PDGFRB CHRM2 GH2 SFRP5 OR6C68 IL5 RUNX1 NDUFV2 PAK1 CCL4L1 NUDT5 NDUFV3 MAPK3 SPHK2

Column: 13045_2018_650_MOESM1_ESM.xlsx-ST11_KEGG_genesets-Unnamed_150
Genes (14): ACVR2B IKBKG JMJD7-PLA2G4B PIK3CG SFRP4 NDUFB6 ADORA3 CYFIP1 VEGFD EGF HTR5A OR8B4 CXCL16 ENTPD1

Column: 13045_2018_650_MOESM1_ESM.xlsx-ST11_KEGG_genesets-Unnamed_151
Genes (14): CHRM4 PARD6G GRIN3A NDUFS4 PDGFRA PFAS HRAS SOCS7 MAP4K3 COX6B2 OR52E2 RAC1 CRK HTR6

Column: 13045_2018_650_MOESM1_ESM.xlsx-ST11_KEGG_genesets-Unnamed_152
Genes (14): COX4I2 SH3KBP1 SOS1 CHRM3 NT5C1B NDUFB7 IL5RA HRH1 PLA2G6 WNT1 ACVR2A OR52J3 CRKL HTR7

Column: 13045_2018_650_MOESM1_ESM.xlsx-ST11_KEGG_genesets-Unnamed_153
Genes (13): GPX1 APRT ACVR1B PLA2G2E OR5D16 CCND2 HTR2A GRIN3B RUNX1T1 PIK3R1 NDUFV1 ITGB8 MAPK1

Column: 13045_2018_650_MOESM1_ESM.xlsx-ST11_KEGG_genesets-Unnamed_154
Genes (14): HTR2C NDUFB8 IKBKG RDX WNT7A MAS1 OR4K1 TBP IL6 ARFGAP2 ACVR1 PRPS1L1 CDC42 PLA2G10

Column: 13045_2018_650_MOESM1_ESM.xlsx-ST11_KEGG_genesets-Unnamed_155
Genes (14): ACTN2 HTR2B AP2S1 PPAT HRAS PXN NDUFS6 CBLB F2 RAB5B VEGFD MAP4K4 OR4D6 PIK3R2

Column: 13045_2018_650_MOESM1_ESM.xlsx-ST11_KEGG_genesets-Unnamed_156
Genes (13): OR5A1 WNT7B F2R CCND3 AP2M1 GSK3B CYFIP2 NME7 TNFRSF13B RAB4A RPS6KA5 NDUFB9 P2RX6

Column: 13045_2018_650_MOESM1_ESM.xlsx-ST11_KEGG_genesets-Unnamed_157
Genes (13): CBL CCR1 IL25 ACTN3 SLC8A2 BRAF GCGR NT5C NDUFS5 EHD4 PAK5 CREB3L2 OR5D13

Column: 13045_2018_650_MOESM1_ESM.xlsx-ST11_KEGG_genesets-Unnamed_158
Genes (13): PDGFA NDUFS8 AVPR1A RAB5A SOS2 CRHR2 NDUFS2 TNFSF15 WNT8A OR5A2 ALLC IKBKB GSK3A

Column: 13045_2018_650_MOESM1_ESM.xlsx-ST11_KEGG_genesets-Unnamed_159
Genes (12): AP2S1 EPO FGF22 PAK3 AVPR1B OR2A4 PLA2G4B P2RY10 POLR1H NDUFB10 PPP3CB XCL2

Column: 13045_2018_650_MOESM1_ESM.xlsx-ST11_KEGG_genesets-Unnamed_160
Genes (12): GLRA2 PDGFB PRKCB WNT8B OR52K2 MAP3K11 ITK HRH2 NDUFB4 IL9R NDUFC1 EHD2

Column: 13045_2018_650_MOESM1_ESM.xlsx-ST11_KEGG_genesets-Unnamed_161
Genes (12): CACNA2D2 IL2RA PDGFRA CCL1 WNT2 NDUFC2 ADRA1D CXCL1 OXTR RAF1 OR4D11 NDUFS3

Column: 13045_2018_650_MOESM1_ESM.xlsx-ST11_KEGG_genesets-Unnamed_162
Genes (12): TMSB4X PRKCA GLRA1 CXCL13 IL1A PPP3CA ADRA1B NDUFV2 OR52M1 TNF CTNNA2 EHD3

Column: 13045_2018_650_MOESM1_ESM.xlsx-ST11_KEGG_genesets-Unnamed_163
Genes (12): BCAR1 APP AP2M1 GLP1R ADRA1A SHC1 PLA2G2F NDUFS1 CXCR5 GNG12 FGF23 OR2A5

Column: 13045_2018_650_MOESM1_ESM.xlsx-ST11_KEGG_genesets-Unnamed_164
Genes (12): WNT3 SNF8 ROCK2 PAK1 NDUFB5 PAK2 GRPR DAXX NDUFS4 GLP2R IFNA5 OR8K5

Column: 13045_2018_650_MOESM1_ESM.xlsx-ST11_KEGG_genesets-Unnamed_165
Genes (12): CRHR1 OR6B3 MYL9 IFNA4 RASSF5 AKT3 CD38 NDUFB6 CRK CDK5 SRC RAP1A

Column: 13045_2018_650_MOESM1_ESM.xlsx-ST11_KEGG_genesets-Unnamed_166
Genes (12): NDUFV1 PPP3CB GPR50 IFNA2 GADD45G VPS4B FAS RHOA WNT5A EZR OR51A7 PIK3R3

Column: 13045_2018_650_MOESM1_ESM.xlsx-ST11_KEGG_genesets-Unnamed_167
Genes (12): P2RX4 PRKCG STAM2 CRKL PTAFR WNT6 CYC1 FGF20 NDUFB7 RAP1B OR51T1 TNFRSF6B

Column: 13045_2018_650_MOESM1_ESM.xlsx-ST11_KEGG_genesets-Unnamed_168
Genes (11): P2RX5 IFNA1 CDC42 PPP3CA CHMP2A MYL11 OR51A4 RELB TIAM2 NDUFS6 CTNNB1

Column: 13045_2018_650_MOESM1_ESM.xlsx-ST11_KEGG_genesets-Unnamed_169
Genes (12): CXCR2 ERBB2 CCNA1 MAPKAPK5 CACNA1H ACTN2 PF4 GIT1 OR51A2 CALML6 P2RX1 NDUFB8

Column: 13045_2018_650_MOESM1_ESM.xlsx-ST11_KEGG_genesets-Unnamed_170
Genes (10): OR8A1 MAPK12 CXCR1 FGF18 GLRB RAC2 GRK6 CACNA1G NDUFS5 ACTN3

Column: 13045_2018_650_MOESM1_ESM.xlsx-ST11_KEGG_genesets-Unnamed_171
Genes (11): RAC3 OR51L1 P2RX3 SOS2 CACNA1I IL9 CXCL2 STK4 RELA RABEP1 NDUFB9

Column: 13045_2018_650_MOESM1_ESM.xlsx-ST11_KEGG_genesets-Unnamed_172
Genes (10): KDR CCL28 VPS45 CYSLTR2 PPARG PAK3 GNA12 OR5AS1 CXCL3 STK36

Column: 13045_2018_650_MOESM1_ESM.xlsx-ST11_KEGG_genesets-Unnamed_173
Genes (11): CCKAR NDUFS2 RAB11FIP3 IL7R OR1B1 FZD10 HSPA8 LHCGR PF4V1 RAF1 MYLK2

Column: 13045_2018_650_MOESM1_ESM.xlsx-ST11_KEGG_genesets-Unnamed_174
Genes (11): CLTA FZD5 PPP1CA OR1J1 TBXA2R PAK2 CXCL8 GRK6 BRS3 TP53 HSPB1

Column: 13045_2018_650_MOESM1_ESM.xlsx-ST11_KEGG_genesets-Unnamed_175
Genes (11): PIK3CA PTPRR IL12RB1 MYL9 F2RL1 OR10G7 MYLK3 PTEN CLTB MAPK3 NDUFB4

Column: 13045_2018_650_MOESM1_ESM.xlsx-ST11_KEGG_genesets-Unnamed_176
Genes (11): RHOA PIK3CB HRH1 NDUFS3 CLTC TAAR1 LAMTOR3 PIK3R3 IL12B OR10G4 ARHGAP35

Column: 13045_2018_650_MOESM1_ESM.xlsx-ST11_KEGG_genesets-Unnamed_177
Genes (9): CCKBR GADD45A CHMP4C OR5M1 TCF7L1 NDUFB5 CXCL9 RAC1 IL13

Column: 13045_2018_650_MOESM1_ESM.xlsx-ST11_KEGG_genesets-Unnamed_178
Genes (11): GRK4 CALML6 CYC1 OR5M10 RALGDS SOS1 NGF PIK3CD INS MCHR2 IL12RB2

Column: 13045_2018_650_MOESM1_ESM.xlsx-ST11_KEGG_genesets-Unnamed_179
Genes (10): MYL11 NCF1 IL11RA F2RL2 PTCH1 CLTA PARD3 DDIT3 MAPK1 OR6M1

Column: 13045_2018_650_MOESM1_ESM.xlsx-ST11_KEGG_genesets-Unnamed_180
Genes (10): MAP3K14 GRK5 NTSR1 ELMO1 MAPK8 MITF RAC2 OR6X1 CLTB IL12A

Column: 13045_2018_650_MOESM1_ESM.xlsx-ST11_KEGG_genesets-Unnamed_181
Genes (10): WASL OR8G5 TAOK1 NMBR KDR CLTC CTNNA3 EGFR SHC2 ASAP1

Column: 13045_2018_650_MOESM1_ESM.xlsx-ST11_KEGG_genesets-Unnamed_182
Genes (10): FOS NTRK1 TNFRSF1B TAAR9 PPBP GSK3B CHRM5 OR12D3 HDAC1 PDGFA

Column: 13045_2018_650_MOESM1_ESM.xlsx-ST11_KEGG_genesets-Unnamed_183
Genes (10): RAC3 GRK4 OR5M9 TNR HDAC2 IFNA17 EPN1 LAMA1 FGF22 LPAR6

Column: 13045_2018_650_MOESM1_ESM.xlsx-ST11_KEGG_genesets-Unnamed_184
Genes (9): EGF TBPL1 PIAS3 PARD3 P2RY4 TNFRSF1A PDGFB MYLK2 OR5B17

Column: 13045_2018_650_MOESM1_ESM.xlsx-ST11_KEGG_genesets-Unnamed_185
Genes (9): NKX3-1 LAMA3 GRK5 HTT P2RY6 NLK OR1L8 IFNA21 SSH3

Column: 13045_2018_650_MOESM1_ESM.xlsx-ST11_KEGG_genesets-Unnamed_186
Genes (8): TNXB ITGA3 TNFRSF18 S1PR1 PDGFRA PPP1CA OR10Q1 PIK3CG

Column: 13045_2018_650_MOESM1_ESM.xlsx-ST11_KEGG_genesets-Unnamed_187
Genes (8): IFNA6 LAMA2 PIK3R1 PRKACA P2RY11 OR1N2 APC2 MAPK3

Column: 13045_2018_650_MOESM1_ESM.xlsx-ST11_KEGG_genesets-Unnamed_188
Genes (8): ITGA6 CCR3 ITGA2B VAV3 PRKACB OR1N1 ARHGAP35 LPAR1

Column: 13045_2018_650_MOESM1_ESM.xlsx-ST11_KEGG_genesets-Unnamed_189
Genes (8): LYN PAK1 INSRR CREBBP TNFRSF12A ITGA2 OR8J1 S1PR3

Column: 13045_2018_650_MOESM1_ESM.xlsx-ST11_KEGG_genesets-Unnamed_190
Genes (8): ARPC2 PRKACG SRC PIK3R2 IFNA7 OR51V1 COL4A6 RXFP2

Column: 13045_2018_650_MOESM1_ESM.xlsx-ST11_KEGG_genesets-Unnamed_191
Genes (7): OR1S2 EDNRA CRK CCR4 PDGFRB FGF19 ITGA1

Column: 13045_2018_650_MOESM1_ESM.xlsx-ST11_KEGG_genesets-Unnamed_192
Genes (7): RAC1 OR1S1 MMP2 IFNA8 CDC25B PIK3CA HTR1D

Column: 13045_2018_650_MOESM1_ESM.xlsx-ST11_KEGG_genesets-Unnamed_193
Genes (7): CRKL CCR5 BRCA2 PIK3CB SOS1 OR9Q1 P2RY1

Column: 13045_2018_650_MOESM1_ESM.xlsx-ST11_KEGG_genesets-Unnamed_194
Genes (7): MAPK1 IFNA10 COL4A1 MAP3K13 PIK3CD HTR1B OR8U3

Column: 13045_2018_650_MOESM1_ESM.xlsx-ST11_KEGG_genesets-Unnamed_195
Genes (7): SHC2 CCR6 GSN OR9Q2 P2RX7 MMP1 PLA2G2D

Column: 13045_2018_650_MOESM1_ESM.xlsx-ST11_KEGG_genesets-Unnamed_196
Genes (7): IFNA13 BRAF COL6A6 CDC42 HTR1E EGFR OR8B12

Column: 13045_2018_650_MOESM1_ESM.xlsx-ST11_KEGG_genesets-Unnamed_197
Genes (7): CCR7 RASGRP1 EGF OR8K3 MYLK3 CTSG COL4A2

Column: 13045_2018_650_MOESM1_ESM.xlsx-ST11_KEGG_genesets-Unnamed_198
Genes (7): FYN MMP9 IFNA14 OR8K1 SSH1 P2RY2 CACNA2D1

Column: 13045_2018_650_MOESM1_ESM.xlsx-ST11_KEGG_genesets-Unnamed_199
Genes (7): NCKAP1L HTR1A MLH1 PIK3CG CCR8 OR6T1 CACNB1

Column: 13045_2018_650_MOESM1_ESM.xlsx-ST11_KEGG_genesets-Unnamed_200
Genes (7): OR10S1 PIK3R1 COL4A4 SRF GZMA IFNA16 RRAS

Column: 13045_2018_650_MOESM1_ESM.xlsx-ST11_KEGG_genesets-Unnamed_201
Genes (7): ARAF OR1K1 PIK3R2 IL26 EDNRB SPI1 CACNB2

Column: 13045_2018_650_MOESM1_ESM.xlsx-ST11_KEGG_genesets-Unnamed_202
Genes (6): CXCL16 OR4D5 CHRM1 IKBKB GNG12 SOS2

Column: 13045_2018_650_MOESM1_ESM.xlsx-ST11_KEGG_genesets-Unnamed_203
Genes (6): MRAS IL10 CHRNA10 OR2A2 CACNB3 MDM2

Column: 13045_2018_650_MOESM1_ESM.xlsx-ST11_KEGG_genesets-Unnamed_204
Genes (6): ARNT2 OR8H2 ITGA6 CACNB4 CHRM2 EDA2R

Column: 13045_2018_650_MOESM1_ESM.xlsx-ST11_KEGG_genesets-Unnamed_205
Genes (6): ITGAV OR8H3 CHRM4 IL10RA DIAPH2 CHUK

Column: 13045_2018_650_MOESM1_ESM.xlsx-ST11_KEGG_genesets-Unnamed_206
Genes (6): ITGB1 IL10RB CHRM3 CACNG1 ITGA2 OR10G9

Column: 13045_2018_650_MOESM1_ESM.xlsx-ST11_KEGG_genesets-Unnamed_207
Genes (6): LTB4R2 OR5T1 AKT3 PRKCB EPOR ITGA1

Column: 13045_2018_650_MOESM1_ESM.xlsx-ST11_KEGG_genesets-Unnamed_208
Genes (5): IL11 OR5T3 RAF1 TAAR8 TIAM2

Column: 13045_2018_650_MOESM1_ESM.xlsx-ST11_KEGG_genesets-Unnamed_209
Genes (6): IL3RA EGLN2 PRKCA PIK3CA OR5T2 CNR2

Column: 13045_2018_650_MOESM1_ESM.xlsx-ST11_KEGG_genesets-Unnamed_210
Genes (6): TNF CNR1 PIK3CB DAPK3 OR56A4 IL3

Column: 13045_2018_650_MOESM1_ESM.xlsx-ST11_KEGG_genesets-Unnamed_211
Genes (6): PAK2 EGLN3 CYSLTR1 OR5B21 PIK3CD IL2RG

Column: 13045_2018_650_MOESM1_ESM.xlsx-ST11_KEGG_genesets-Unnamed_212
Genes (6): DAPK1 MKNK1 ARHGEF1 EGFR OR56A1 CALCR

Column: 13045_2018_650_MOESM1_ESM.xlsx-ST11_KEGG_genesets-Unnamed_213
Genes (6): IL2RB PLA2G3 OR8H1 PIAS1 MYLK3 GNRHR

Column: 13045_2018_650_MOESM1_ESM.xlsx-ST11_KEGG_genesets-Unnamed_214
Genes (6): PRKCG PIK3CG OR51F1 GABBR2 CCR1 FGF20

Column: 13045_2018_650_MOESM1_ESM.xlsx-ST11_KEGG_genesets-Unnamed_215
Genes (5): PTPN7 PIK3R1 TAAR5 OR10G8 XCL2

Column: 13045_2018_650_MOESM1_ESM.xlsx-ST11_KEGG_genesets-Unnamed_216
Genes (6): RELA LPAR2 IFNGR2 PIK3R2 CALML6 RAPGEF2

Column: 13045_2018_650_MOESM1_ESM.xlsx-ST11_KEGG_genesets-Unnamed_217
Genes (5): EGF VIPR2 APPL1 OR52N1 HSPA1L

Column: 13045_2018_650_MOESM1_ESM.xlsx-ST11_KEGG_genesets-Unnamed_218
Genes (5): CACNA1A OR5M8 FH VIPR1 CCL1

Column: 13045_2018_650_MOESM1_ESM.xlsx-ST11_KEGG_genesets-Unnamed_219
Genes (5): TNFRSF10A VEGFA HSPA1B OR5M3 GPR156

Column: 13045_2018_650_MOESM1_ESM.xlsx-ST11_KEGG_genesets-Unnamed_220
Genes (5): TAAR2 RAC2 HSP90AA1 OR5M11 IFNG

Column: 13045_2018_650_MOESM1_ESM.xlsx-ST11_KEGG_genesets-Unnamed_221
Genes (5): GRM4 HSPA2 VEGFC IFNGR1 OR5K2

Column: 13045_2018_650_MOESM1_ESM.xlsx-ST11_KEGG_genesets-Unnamed_222
Genes (5): GRM5 VEGFB TNFRSF10D CACNA1D OR51B4

Column: 13045_2018_650_MOESM1_ESM.xlsx-ST11_KEGG_genesets-Unnamed_223
Genes (5): IFNB1 WNT5B CACNA1E OR13D1 GRM2

Column: 13045_2018_650_MOESM1_ESM.xlsx-ST11_KEGG_genesets-Unnamed_224
Genes (5): OR52A5 CCND1 RAC3 KISS1R TNFRSF11A

Column: 13045_2018_650_MOESM1_ESM.xlsx-ST11_KEGG_genesets-Unnamed_225
Genes (5): OR51M1 CACNA1B TRAF4 TNFRSF10B GRM3

Column: 13045_2018_650_MOESM1_ESM.xlsx-ST11_KEGG_genesets-Unnamed_226
Genes (5): HSPA1A BCL2 OR4D9 IFNAR1 GRM8

Column: 13045_2018_650_MOESM1_ESM.xlsx-ST11_KEGG_genesets-Unnamed_227
Genes (5): CHRNG PDGFA OR51B6 TNFRSF10C PLA2G12B

Column: 13045_2018_650_MOESM1_ESM.xlsx-ST11_KEGG_genesets-Unnamed_228
Genes (5): CACNA1C IFNAR2 OR4D10 FGF22 CHRNE

Column: 13045_2018_650_MOESM1_ESM.xlsx-ST11_KEGG_genesets-Unnamed_229
Genes (5): IL1RAP OR5AN1 PDGFB DUSP8 GRM6

Column: 13045_2018_650_MOESM1_ESM.xlsx-ST11_KEGG_genesets-Unnamed_230
Genes (5): IL1B BCL2L1 CHRND OR4F17 CACNA1F

Column: 13045_2018_650_MOESM1_ESM.xlsx-ST11_KEGG_genesets-Unnamed_231
Genes (5): OR51G2 HRH3 AMHR2 PDGFRA CACNA1S

Column: 13045_2018_650_MOESM1_ESM.xlsx-ST11_KEGG_genesets-Unnamed_232
Genes (5): GRM7 IL1R1 OR5AR1 MAP4K1 MSH2

Column: 13045_2018_650_MOESM1_ESM.xlsx-ST11_KEGG_genesets-Unnamed_233
Genes (5): OR2AE1 GRM1 VHL TNFRSF1A AMH

Column: 13045_2018_650_MOESM1_ESM.xlsx-ST11_KEGG_genesets-Unnamed_234
Genes (5): IL2RA DUSP9 VEGFD CHRNA9 OR51E2

Column: 13045_2018_650_MOESM1_ESM.xlsx-ST11_KEGG_genesets-Unnamed_235
Genes (5): F2RL3 OR4F16 IL20RB RALBP1 PPM1A

Column: 13045_2018_650_MOESM1_ESM.xlsx-ST11_KEGG_genesets-Unnamed_236
Genes (5): OR51Q1 PPM1B HSP90AB1 IL21 CHRNA6

Column: 13045_2018_650_MOESM1_ESM.xlsx-ST11_KEGG_genesets-Unnamed_237
Genes (5): OR51G1 CHRNA5 TNFSF18 MSH3 MAPK3

Column: 13045_2018_650_MOESM1_ESM.xlsx-ST11_KEGG_genesets-Unnamed_238
Genes (5): GRIK5 RPS6KA4 IL2 CRK OR2Z1

Column: 13045_2018_650_MOESM1_ESM.xlsx-ST11_KEGG_genesets-Unnamed_239
Genes (5): OR51I1 CYCS CHRNA4 CACNA2D4 IL20RA

Column: 13045_2018_650_MOESM1_ESM.xlsx-ST11_KEGG_genesets-Unnamed_240
Genes (5): GRIN1 BMPR2 HSPA6 CRKL OR51I2

Column: 13045_2018_650_MOESM1_ESM.xlsx-ST11_KEGG_genesets-Unnamed_241
Genes (5): MAPK7 CCNE1 BMPR1A GRIN2A OR52D1

Column: 13045_2018_650_MOESM1_ESM.xlsx-ST11_KEGG_genesets-Unnamed_242
Genes (5): IL6R DCC OR52H1 CHRNA7 FGF19

Column: 13045_2018_650_MOESM1_ESM.xlsx-ST11_KEGG_genesets-Unnamed_243
Genes (5): OR5V1 BMPR1B CDC42 RAC1 GRIN2B

Column: 13045_2018_650_MOESM1_ESM.xlsx-ST11_KEGG_genesets-Unnamed_244
Genes (5): OR2B2 CHRNA1 CDH1 SOS1 CRLF2

Column: 13045_2018_650_MOESM1_ESM.xlsx-ST11_KEGG_genesets-Unnamed_245
Genes (5): IL6ST SOS2 MAPK1 GRIN2C CLCA1

Column: 13045_2018_650_MOESM1_ESM.xlsx-ST11_KEGG_genesets-Unnamed_246
Genes (5): OR1I1 E2F1 IFNK DUSP14 CHRM5

Column: 13045_2018_650_MOESM1_ESM.xlsx-ST11_KEGG_genesets-Unnamed_247
Genes (5): GRIN2D OR52E4 MAP4K2 CHUK IL7

Column: 13045_2018_650_MOESM1_ESM.xlsx-ST11_KEGG_genesets-Unnamed_248
Genes (5): PF4 PRKX ZBTB16 CHRNA3 MAPK8

Column: 13045_2018_650_MOESM1_ESM.xlsx-ST11_KEGG_genesets-Unnamed_249
Genes (5): CXCL2 CHRNA2 EGFR RAF1 OR52N2

Column: 13045_2018_650_MOESM1_ESM.xlsx-ST11_KEGG_genesets-Unnamed_250
Genes (5): OR52E6 NR3C1 CXCL3 PRKCB MAPKAPK2

Column: 13045_2018_650_MOESM1_ESM.xlsx-ST11_KEGG_genesets-Unnamed_251
Genes (5): PRKCA OR52N5 S1PR2 EGF BMP2

Column: 13045_2018_650_MOESM1_ESM.xlsx-ST11_KEGG_genesets-Unnamed_252
Genes (5): PF4V1 RRAS LTB4R SLC2A1 OR2J3

Column: 13045_2018_650_MOESM1_ESM.xlsx-ST11_KEGG_genesets-Unnamed_253
Genes (5): CEBPA GRIK4 TAOK3 OR2B3 BMP7

Column: 13045_2018_650_MOESM1_ESM.xlsx-ST11_KEGG_genesets-Unnamed_254
Genes (5): IFNL3 OR52N4 FADD GNG12 P2RY8

Column: 13045_2018_650_MOESM1_ESM.xlsx-ST11_KEGG_genesets-Unnamed_256
Genes (5): CHRNB2 IL1B OR52E8 RAD51 TNFRSF21

Column: 13045_2018_650_MOESM1_ESM.xlsx-ST11_KEGG_genesets-Unnamed_257
Genes (5): FAS OR9G1 CHRNB3 ELOC MRAS

Column: 13045_2018_650_MOESM1_ESM.xlsx-ST11_KEGG_genesets-Unnamed_258
Genes (5): IFNL2 PRKCG NTF3 OR13J1 CHRNB4

Column: 13045_2018_650_MOESM1_ESM.xlsx-ST11_KEGG_genesets-Unnamed_259
Genes (5): ELOB IL1R1 OR8J3 FASLG P2RX2

Column: 13045_2018_650_MOESM1_ESM.xlsx-ST11_KEGG_genesets-Unnamed_260
Genes (5): IFNW1 TP53 OR5B12 CXCL8 S1PR4

Column: 13045_2018_650_MOESM1_ESM.xlsx-ST11_KEGG_genesets-Unnamed_261
Genes (5): RAC2 OR56A3 PPBP FAS P2RY13

Column: 13045_2018_650_MOESM1_ESM.xlsx-ST11_KEGG_genesets-Unnamed_262
Genes (5): NR4A1 SCTR DVL3 OR56A5 TSLP

Column: 13045_2018_650_MOESM1_ESM.xlsx-ST11_KEGG_genesets-Unnamed_263
Genes (5): IL4 P2RX6 PLA2G2C ERBB2 OR51B2

Column: 13045_2018_650_MOESM1_ESM.xlsx-ST11_KEGG_genesets-Unnamed_264
Genes (5): IL4R DVL2 OR5AK2 FASLG P2RY14

Column: 13045_2018_650_MOESM1_ESM.xlsx-ST11_KEGG_genesets-Unnamed_265
Genes (5): NTRK2 OR52L1 IL5 BID NPFFR1

Column: 13045_2018_650_MOESM1_ESM.xlsx-ST11_KEGG_genesets-Unnamed_266
Genes (5): IL5RA OR2AG2 NTRK1 GRPR TGFA

Column: 13045_2018_650_MOESM1_ESM.xlsx-ST12_KEGG_JURKAT-Unnamed_11
Genes (69): UTP14C MPHOSPH10 POP7 UTP6 UTP4 RIOK2 XRN2 SNU13 XRN1 IMP3 NHP2 UTP14A NOP56 NXF3 NMD3 HEATR1 MDN1 POP1 TBL3 GNL3 CSNK2A1 NOP58 NVL AFG2A UTP15 REXO1 RBM28 DKC1 NOL6 GNL2 POP4 WDR75 NAT10 NOB1 DROSHA CSNK2A2 GNL3L NXT1 RPP40 BMS1 RAN PWP2 EIF6 RPP30 XPO1 REXO2 EMG1 FBL FCF1 TCOF1 NXF1 GTPBP4 RRP7A NXT2 RPP25 RCL1 IMP4 NOP10 CSNK2B SBDS UTP18 GAR1 WDR43 WDR36 POP5 RIOK1 LSG1 RPP25L WDR3

Column: 13045_2018_650_MOESM1_ESM.xlsx-ST12_KEGG_JURKAT-Unnamed_17; 13045_2018_650_MOESM1_ESM.xlsx-ST13_KEGG_CCRF-CEM-Unnamed_17
Genes (34): RPA1 RNASEH2B POLD1 MCM4 POLE PRIM2 LIG1 POLD2 RNASEH1 RPA2 DNA2 RNASEH2A RFC2 MCM3 RPA3 POLE4 MCM6 SSBP1 POLA2 MCM5 FEN1 RFC4 RNASEH2C MCM7 POLD3 RFC5 MCM2 RFC1 PCNA POLE3 POLE2 POLA1 PRIM1 RFC3

Column: 13045_2018_650_MOESM1_ESM.xlsx-ST13_KEGG_CCRF-CEM-Unnamed_11
Genes (69): IMP3 MPHOSPH10 NHP2 POP1 GNL3 GTPBP4 PWP2 NMD3 GNL2 NXT2 REXO1 NOP58 DROSHA NXF1 NOB1 UTP15 UTP4 EMG1 WDR36 RPP40 TCOF1 WDR43 DKC1 LSG1 POP5 RIOK2 AFG2A POP7 HEATR1 SBDS NOP10 CSNK2A2 UTP6 WDR3 GNL3L NXF3 WDR75 SNU13 UTP18 CSNK2B RPP38 XPO1 RAN RPP30 XRN1 XRN2 NXT1 FCF1 NAT10 RCL1 FBL NOP56 NOL6 EIF6 POP4 NVL MDN1 TBL3 CSNK2A1 BMS1 UTP14A UTP14C RRP7A REXO2 RIOK1 RBM28 RPP25L GAR1 IMP4
